Paper: PMC4467137
Source: Rummagene, which extracts columns of genes from supplementary tables. Genes are given as human symbols even where the study used another organism, and not in the table's order.

Column: oncotarget-06-5118-s003.xlsx-Suppl_Table_2-Supplementary_Table_S2_Differential_expression_of_genes_identified_by_ClaNC_among_RTK_MPSE_subtypes
Caption: we applied the ClaNC algorithm and we identified a 210-gene signature (named hereafter RTK/MPSE) (**Supplementary Table 2**)
Genes (196): ABCB5 ACP5 ADAMTS15 ADAMTS9 AJUBA ALPK2 ANKRD55 AOX1 AP1S2 ASAH1 ATP8B1 BACE2 BASP1 BCL3 BEND6 BFSP1 C21orf91 CAPN3 CCBE1 CD163L1 CD1D CD74 CDC16 CDH13 CFI CHST1 CHST6 CIITA CITED1 COL13A1 COL1A1 CPN1 CTSH CXCL14 DAB1 DAP DCT DDAH1 DIPK1B DOCK5 DSE EDN1 EDNRB EGFR ELMO1 ERBB3 EXT1 FAT3 FCGR2A FGF2 FHDC1 FMN1 FOXD3 FOXP1 FREM2 FZD2 GALNT10 GALNT3 GAP43 GAS7 GJB1 GLIPR1 GLIS3 GPM6B GPR137B GPR143 GPR176 GPR39 GREB1 GYG2 HECW2 HIVEP3 HLA-DMA HLA-DMB HLA-DPA1 HLA-DPB1 HLA-DQB1 HLA-DRA HOXC13 HPS4 HRH1 HRK HS3ST3A1 HS3ST3B1 IGSF11 IGSF8 ITGA2 ITPKB KAT2B KCNMA1 KLF7 LAMA1 LCTL LEF1 LRGUK LTBP2 LZTS1 MARCHF4 MARCKSL1 MBP MEAK7 MIA MITF MLANA MREG MYC MYEF2 NDP NEDD4L NFE2L3 NGF NGFR NHS NLGN4X NRP1 NSG1 PCSK5 PDCD1LG2 PHACTR1 PIR PLAU PLEKHH1 PLP1 PMEL PODXL POU3F2 PRIMA1 PRTG PTCH1 RAB32 RAB38 RAB3B RAP2B RASSF4 RGS16 RNF125 RNF144A ROBO4 ROPN1 RRAGD S100A3 S100B SCARB1 SCG5 SDCBP SEMA6A SERPINA3 SERPINA5 SERPINE1 SHC4 SHISA9 SIRPA SLC16A2 SLC19A2 SLC22A4 SLC26A2 SLC35F1 SLC45A2 SLITRK6 SNCA SNX10 SOX10 SOX2 SPATA6 SPIRE1 ST3GAL6 ST8SIA1 ST8SIA5 STARD13 STC2 STEAP1 STX7 STXBP1 SYNM TBC1D16 TBC1D2 TBC1D7 TCF4 TIMM50 TMEM200A TNFRSF14 TRAF1 TRAM2 TRIM63 TRPM1 TTYH2 TXK TYR USP54 VCL VEGFC VGLL3 WNT5B ZFYVE16 ZNF703 ZNF704
